Paper: PMC7311958
Gene lists read by software from the paper's tables and supplementary files (Rummagene). Names were converted to human gene symbols, whatever the organism studied; row order is not kept.

Column: ijms-21-04035.nxml--Unnamed_6
Caption: optimization on TaBgl2 gene resulted in increased codon adaptation index from 0.68 to 0.89 (**Table 5**)  Codon usage of Escherichia coli corresponding to each amino acid and ‘stop’ signal (abbreviated), compared to codons present in native (bgl2n) and codon optimized (bgl2co) TaBgl2 gene sequencesTGGTGTTGCGCTGCCGCAGCGGGTGGCGGAGGGCCTCCCCCACCGACTACCACAACGTATTACCGTCGCCGACGGAGAAGGGATGACAAAAAGGAAGAG
Genes (17): AGA, CGA, DOCK11, FBN2, FLVCR2, GAA, GCA, GCG, GGCT, GLS, GLYAT, GUCY2C, MPG, QPCT, TAT, TGM2, UGT8
